Paper: PMC13036604
Gene lists read by software from the paper's tables and supplementary files (Rummagene). Names were converted to human gene symbols, whatever the organism studied; row order is not kept.

Column: NIHMS2146427-supplement-5.xlsx-Table_S4-Unnamed_7
Genes (35): ABCC5, ACAT1, ACVR1C, ADGRA2, ADORA2B, AK3, ANPEP, ATP1B3, AURKA, B3GNT7, B4GALT5, BCR, C1QBP, CBS, CCL2, CCNE1, CES1, DDX60L, E2F2, HAPLN4, HTR7, LILRA3, MPEG1, MUC20, NT5C1A, OAS2, PBX3, PEBP1, POLA2, RPL36AL, SMC4, SPECC1, TREX1, VCAN, ZFP36

Column: NIHMS2146427-supplement-5.xlsx-Table_S4-Unnamed_18
Genes (33): ADAMTS5, ADRA1A, AKAP13, ALX4, ANXA1, AP1B1, AQP9, ATOSB, BBOF1, BST2, C2, CCL2, CCP110, CDC42, CENPQ, CETN2, CYTIP, EBNA1BP2, GINS2, HDAC2, HOXB2, HSP90AB1, IFI6, IFIT5, IL12RB1, KCNK10, KRTCAP2, MCM2, NOG, RNPEP, SAMD9L, SHOX2, TIGAR

Column: NIHMS2146427-supplement-5.xlsx-Table_S4-Unnamed_45
Genes (33): AATF, ACVRL1, ARMCX4, ASXL1, ATG9B, BFAR, BHLHE41, BTG2, CBLN2, CPNE3, CSF3R, DEK, DENND5A, DGKA, FBXW11, FIGNL1, GTF2A2, HOXA5, MDK, MT-ND6, MX1, NCALD, PLD3, POLA1, PRMT1, PTPN11, PTPN6, PYCR1, SHMT1, SNX10, ULBP3, WDR4, WDR49

Column: NIHMS2146427-supplement-5.xlsx-Table_S4-Unnamed_46
Genes (33): AQP11, ATAD2, ATAD3A, ATOH1, B4GALT5, BATF3, BID, CBX4, CLEC7A, CSF2RA, CX3CL1, DEPDC1, DEXI, DLX1, DNAJB4, GTF2B, HTR1F, ITPR2, KIF18A, LAPTM4B, LGALS3BP, MLLT1, MX2, MYO1G, NDE1, PSMD7, PTPN11, RABEPK, RRM1, SFXN4, SLTM, THOP1, TIFA

Column: NIHMS2146427-supplement-5.xlsx-Table_S4-Unnamed_183
Genes (16): C9orf43, CYP24A1, DET1, FAM13B, FAM81A, GHSR, H2BC6, IKBIP, POU2F2, PSMD14, RAD54L, RB1CC1, SLC7A2, TASL, TIPIN, TNF

Column: NIHMS2146427-supplement-5.xlsx-Table_S4-Unnamed_247
Genes (9): DGAT1, EBPL, FEM1A, GDF7, HAUS8, HSPA1B, MUC13, PHB1, TRAPPC10

Column: NIHMS2146427-supplement-5.xlsx-Table_S4-Unnamed_394
Genes (6): CENPN, GJC1, HOXC8, NKX6-1, POU3F3, TIFAB

Column: NIHMS2146427-supplement-5.xlsx-Table_S4-Unnamed_601
Genes (5): E2F2, JAM2, PITX2, PML, TTYH1
